Gene lists read by software from the paper's tables and supplementary files (Rummagene). Names were converted to human gene symbols, whatever the organism studied; row order is not kept.

Genes (307): ABCC5 ABHD2 ABR ACAT2 ACOT11 ADAD2 ADCY9 ADORA2B ADTRP AIFM3 ANKRD9 ANXA8 APCDD1 APLP2 ARHGAP18 ARL9 ASB13 ASPNAT ATP10B B4GALT1 BAIAP2L2 BASP1 BCAT1 BCO1 BEST1 BHLHE40 BMP4 BMP6 BMP7 BTN2A2 BTNL9 C1QTNF5 CA14 CA4 CACNA1D CACNB2 CAMK2B CCDC136 CCDC60 CCNO CD164 CD46 CDH3 CDHR5 CDO1 CHADL CHN1 CHRNA3 CIMAP3 CITED4 CLCN2 CLCN5 CLDN10 CLDN19 CLDN23 CLIC6 CLTRN CMYA5 CNDP1 CNGB3 CNKSR3 CNTN3 COL20A1 COL4A3 COL8A1 COLEC12 CRHR2 CRYZ CSPG5 CST3 CST5 CTH CTNNAL1 CTNND2 CTSD CXCL14 CYP51A1 DAAM1 DHCR24 DHCR7 DNAJC10 DNER DUSP6 EFR3B ELFN2 ELOVL5 ENPP2 ENTPD3 EPB41L4B ERMN EZR F2RL2 FADS1 FADS2 FAM13A FAM221A FAP FGFR2 FGFR3 FLVCR2 FNDC5 FREM1 FRZB FYB2 GALNT1 GALNT11 GBE1 GCH1 GCSH GEM GLDC GLRB GLT1D1 GOLM1 GPAM GPM6A GPRC5C GSTP1 GSX2 HBZ HGD HMGCS2 HOMER1 HOMER3 HPD HSPB8 IDI1 IGFALS IL17RB ITGA6 ITGAV ITGB8 KBTBD12 KCNS3 KCTD4 KIAA1217 KIF25 KIRREL2 KRT18 LDLR LGI1 LHX2 LIPE LIPG LMO1 LRAT LRATD2 LRP8 LRRN1 LRRTM2 LSR MROH7 MSMO1 MYRFL MYRIP NAIP NAV3 NDC80 NELL2 NETO2 NEUROG2 NHERF1 NHSL3 NOVA1 NPC2 NR2E1 NRN1L NSUN7 OGDHL OMG OPCML OPHN1 OR51E2 OSBPL10 PARM1 PBX4 PCOLCE2 PCP4 PDGFC PEBP4 PGA5 PIP4P2 PIP5K1B PITPNA PKD1L2 PLA2G5 PLA2G7 PLAAT3 PLAC9 PLCE1 PLCH1 PLCL1 PLD5 PLEKHA7 PLEKHH1 PLPP5 PLVAP PNPLA3 POPDC3 PRDM16 PRKCB PRKCQ PRSS33 PRXL2A PSAT1 PTPN3 PTPRK PYGM RAB3IP RADX RAPGEF4 RBM46 RBM47 RBP1 RDH10 RDH11 RDH5 REC8 RGN RGR RLBP1 ROBO2 RORC RPE65 RWDD3 SCD SCG5 SDK1 SEC14L2 SEMA3C SERPINF1 SFRP1 SFRP5 SGK1 SGK3 SHANK2 SHC1 SIPA1L3 SLC13A3 SLC14A1 SLC16A12 SLC16A14 SLC16A3 SLC16A8 SLC19A1 SLC22A8 SLC23A2 SLC26A7 SLC27A2 SLC2A1 SLC2A12 SLC30A1 SLC39A12 SLC39A8 SLC45A4 SLC4A2 SLC6A12 SLC6A13 SLC6A20 SLC7A10 SLCO1A2 SLCO1B3 SLCO1C1 SMC6 SNTB1 SORCS2 SOST SOSTDC1 SOX9 SPHK1 SPOCD1 SPOCK1 SQLE ST3GAL5 ST6GALNAC2 STOX1 STRA6 STRIP2 STXBP2 SULF1 SYT17 SYTL3 TC2N TCF7 TDRD9 TEX2 TGFA TIAM2 TIFA TIMP3 TLCD4 TM4SF18 TMEM139 TMEM268 TMEM98 TNFRSF14 TREX1 TRIB1 TRPM3 TRPV4 TTC7A TTLL4 VASN VSTM2L WFDC1 WLS ZNF467
Column: pone.0009341.s004.xls-Sheet1-Primary_Sequence_Name
Caption: and choroid. This resulted in a list of 458 entries with RPE-specific expression (see **Text S4**)  All genes with RPE specific expression. List of all genes with expression levels 2.5 fold higher in RPE than in both choroid and the photoreceptors (average).(0.05 MB XLS)  Click here for additional data file

Genes (768): ABCA4 ABCA7 ABCC5 ABCG4 ABHD12B ABHD2 ABR ACAT2 ACBD5 ACOT11 ACSL6 ACTL8 ADAD2 ADCY1 ADCY9 ADGRV1 ADORA2B ADTRP AGAP1 AGPAT3 AGTPBP1 AIFM3 AKAP9 ALDOC ALPG ALPK2 AMER3 AMIGO1 ANAPC15 ANK1 ANKRD37 ANO2 ANP32E ANXA8 AP3B2 APLP1 APLP2 AQP11 ARFGEF3 ARHGEF7 ARHGEF9 ARID3B ARL3 ARL6 ARL6IP1 ARL9 ARMC9 ARR3 ASB13 ASB8 ASPNAT ASTN1 ATP10B ATP11A ATP1A4 ATP1B2 ATP2B1 ATP2B2 ATP5F1A ATP6V0D2 ATP6V0E2 ATP8A2 ATPAF1 B4GALT1 BAIAP2L2 BASP1 BBS12 BBS7 BCAT1 BCO1 BCO2 BEST1 BMP4 BMP7 BSG BSN BTBD8 BTD BZW2 C12orf60 C18orf32 C1QTNF5 CA14 CA2 CACNA1F CACNA2D4 CACNB2 CADM1 CALB1 CAMK2B CAMK2G CAMSAP1 CAMSAP3 CAMTA1 CBX2 CC2D2A CCDC110 CCDC136 CCDC148 CCDC181 CCDC39 CCDC60 CCDC66 CCDC87 CCNK CCNO CD164 CD46 CDH2 CDH3 CDHR1 CDHR5 CDKN2B CDR2 CDS1 CEP170B CFAP52 CHCHD10 CHD7 CHGB CHN2 CHRNA3 CHST2 CIMAP3 CITED4 CKB CKMT1B CLCN2 CLCN3 CLDN10 CLDN19 CLGN CLIC6 CLMB CLSTN1 CLTRN CLUL1 CNDP1 CNGA1 CNGA3 CNGB1 CNGB3 CNKSR3 CNNM4 CNTN3 COL20A1 COL4A3 COL8A1 COLEC12 COQ10A CPE CPEB4 CPLX4 CPT1C CRB1 CRHR2 CRYZ CSPG5 CST3 CST5 CTH CTSD CTSV CXADR CXCL14 CYCS CYP51A1 DAAM1 DAO DBP DCAF1 DDC DEFB119 DENND2A DGKE DHCR7 DHPS DIRAS2 DNAAF4 DNAH17 DNAJC3 DNAJC5 DNER DOC2A DPF3 DPYSL4 DPYSL5 DRC2 DRC9 DSCAML1 DTNBP1 DUSP10 DUSP26 DUSP6 ECT2 EFHC1 EFR3B ELFN2 ELMOD1 ELOVL4 ELSPBP1 EML1 ENO2 ENPP2 EPB41L4B ERCC6L ERMN ESRRB ESRRG EVL EXOC6 EYS EZR F2RL2 FAAH2 FADS1 FADS2 FAIM FAM149A FAM167A FAM221A FAM222A FAP FBXO15 FBXO36 FEM1A FGFR3 FHOD3 FREM1 FRMPD1 FRMPD2 FRZB FSTL5 FUT3 FXR2 FYB2 FZD3 GALNT11 GAPDH GARIN5A GBA2 GBE1 GDAP1 GDPD5 GET1 GLB1L2 GLDC GLMN GLS2 GLT1D1 GNAO1 GNAT1 GNAT2 GNAZ GNB1 GNB3 GNB5 GNGT2 GOLGA1 GON7 GOT2 GPAM GPM6A GPR137C GPR160 GRAMD1C GREM2 GRIP2 GRTP1 GSKIP GSTP1 GTF2IRD1 GUCA1A GUCA1B GUCA1C GUCY2D GUCY2F GUK1 H2AZ2 HACD3 HCN1 HEXA HGD HK2 HMGCS1 HMGCS2 HMGN1 HOMER1 HOOK1 HPD HPRT1 HS3ST3B1 HSDL1 HSP90AA1 HSPA14 HSPA4L HSPA8 HSPB8 HTRA1 IDI1 IGFALS IGSF9 IL18 IMPDH1 IMPG2 INA INSM2 IQCH IQGAP2 IQSEC1 ITGA6 ITGAV ITGB8 JDP2 KATNIP KBTBD11 KBTBD12 KCNB2 KCNJ14 KCNS3 KCNV2 KCTD4 KCTD6 KCTD8 KIAA1549 KIAA1958 KIF1A KIF1B KIF21A KIF25 KIF9 KIRREL2 KLHL41 KLK11 KRT18 KRT8 KSR2 LAD1 LAPTM4B LGALSL LGI1 LHFPL3 LHX2 LIG4 LIN7C LIPE LIPG LMO1 LNX2 LONRF2 LPCAT1 LRAT LRATD2 LRCH3 LRFN2 LRP2 LRP8 LRRC23 LRRC39 LRRC4B LRRC8B LRRN1 LRRTM2 LSR LYPD6 LYRM7 LYZL4 MAB21L1 MAK MAN2A2 MANEAL MAP2 MAP3K1 MAP6 MAP7 MARCHF1 MAST1 MATCAP2 MAZ MCF2L MCUR1 MEAK7 MEGF11 MEGF9 MEIS1 MLF1 MMD2 MOAP1 MORN5 MPP4 MREG MRPL50 MSI2 MSMO1 MT1F MTCL1 MTFR1 MTUS1 MXRA7 MYO3B MYO5B MYO7A MYRFL MYRIP MYT1 NAIP NBEA NCEH1 NDC80 NDRG3 NDUFA5 NEDD9 NEGR1 NELL2 NETO2 NEURL1 NEUROD1 NEUROG2 NHERF1 NHSL3 NKAPL NKIRAS1 NLK NMUR1 NOL4L NOVA1 NOX4 NPTX1 NR1D2 NR2E1 NR2E3 NREP NRL NRN1L NRTN NSD2 NSF NT5E NTN4 NTNG2 NXN NYAP2 OAZ2 OGDHL OMG OPCML OPHN1 OPN1LW OPN1MW OR51E2 OSBP2 OSGEPL1 OTUD6A OTX2 PABPC4 PACSIN1 PAIP1 PAIP2B PAK5 PAQR4 PAQR9 PARD6B PBX4 PCBP2 PCBP4 PCDH15 PCDHAC1 PCMTD2 PCNA PCOLCE2 PCP4 PCYT1B PDC PDE4DIP PDE6B PDE6C PDE6D PDE6G PDE6H PDLIM3 PDZD2 PEBP4 PEX14 PFKFB2 PFKP PFN2 PGA5 PGAM1 PGBD5 PGD PHF21B PHLPP2 PHYHIPL PIP5K1B PITPNA PITPNM1 PITPNM2 PIWIL1 PKD1L2 PKIB PKM PLA2G4C PLA2G5 PLAAT1 PLAC9 PLAGL2 PLCD4 PLCH1 PLCH2 PLD5 PLEKHA7 PLEKHB1 PLEKHH1 PLPP5 PLS1 PNPLA3 PODXL PODXL2 PPA1 PPARA PPEF2 PPFIA2 PPIL6 PPIP5K1 PPM1A PPM1B PPM1E PPP1R9A PPP2R2B PPP4R4 PRDM16 PRKCQ PRL PROM1 PRPH2 PRSS33 PSD3 PTH2R PTPN13 QRSL1 RAB28 RAB3IP RAB6B RABL3 RAD54B RALGPS1 RAP1GDS1 RAPGEF4 RAPGEFL1 RASSF2 RAX RAX2 RBM46 RBM47 RBP1 RBP3 RDH10 RDH11 RDH12 RDH5 RDH8 REC8 REEP1 REEP6 RGR RGS9BP RHO RHOT1 RIC3 RIMS2 RLBP1 RMI1 RNF150 RNF157 RNF170 RNF213 ROBO2 RORB RP1 RP1L1 RPE65 RPGRIP1 RS1 RSPH1 RTBDN RTN4 RWDD3 SALL1 SAMD7 SARAF SCAMP1 SCAMP5 SCD SCG3 SDK1 SEC14L2 SEC14L5 SELENOW SEMA3A SERF1A SERINC4 SERPINF1 SEZ6L2 SFRP1 SFRP5 SGIP1 SGK1 SHANK2 SHC1 SHROOM2 SHROOM3 SIPA1L3 SIX6 SLAIN1 SLC12A5 SLC12A6 SLC13A3 SLC14A1 SLC16A1 SLC16A12 SLC16A14 SLC16A3 SLC16A6 SLC16A8 SLC19A1 SLC1A2 SLC1A7 SLC22A6 SLC22A8 SLC23A2 SLC24A1 SLC24A4 SLC25A22 SLC25A4 SLC25A5 SLC26A7 SLC27A2 SLC2A1 SLC2A12 SLC30A1 SLC30A9 SLC35F2 SLC38A1 SLC38A3 SLC39A12 SLC45A4 SLC4A10 SLC4A2 SLC60A1 SLC6A12 SLC6A13 SLC6A20 SLC7A10 SLCO1A2 SLCO1B3 SLCO1C1 SNAP23 SNAP91 SNTB1 SNX25 SNX29 SORCS2 SOSTDC1 SOX9 SPATA4 SPINK4 SPOCD1 SPOCK1 SPTBN5 SQLE SREBF2 SSX2IP ST3GAL5 ST6GALNAC2 STC2 STK31 STK35 STOX1 STRA6 STRBP STRIP2 STXBP1 STXBP2 SUGP2 SULF1 SVOP SYDE2 SYNJ1 SYP TAFA3 TC2N TDRD7 TDRD9 TEF TEX2 TFPI2 TGFA THBS4 THEM5 TIAM2 TIGD4 TIMP3 TJP2 TLCD3B TLCD4 TMEM108 TMEM132A TMEM138 TMEM139 TMEM14B TMEM237 TMEM25 TMEM74 TMEM98 TP53BP2 TPD52 TPM3 TRIM15 TRIM36 TRMT9B TRPM3 TSPAN19 TSPAN5 TSPAN7 TTC39C TTC7A TTLL4 TTYH1 TUB TUBB4B TUBB8 TULP1 UNC119 USH2A USP2 VASH1 VASN VCF2 VEGFA VOPP1 VPS37A VSTM2L WDR17 WDR47 WFDC1 WLS WWC1 XIRP1 YBX1 YBX3 YOD1 YPEL2 YTHDC2 YWHAE ZBTB18 ZDHHC2 ZFYVE27 ZMYND10 ZMYND19 ZNF157 ZNF30 ZNF365 ZNF385A ZNF385B ZNF467 ZNF569 ZNF875 ZPBP
Column: pone.0009341.s003.xls-Sheet1-Primary_Sequence_Name
Caption: than in the choroid (RPE>chor) on average over three arrays (see Table 2 and **Text S3**)  All genes with higher expression in the RPE than the choroid. List of all genes with expression levels 2.5 fold higher in RPE than in choroid (average).(0.11 MB XLS)  Click here for additional data file

Genes (1402): A2M AASS ABCA1 ABCA8 ABCC5 ABCG2 ABHD2 ABHD3 ABI3BP ABR ABRACL ACADS ACKR3 ACOT11 ACOX2 ACSBG1 ACSF2 ACSL5 ACSS1 ACSS3 ACTA2 ACTR8 ACVR1 ACVRL1 ADAD2 ADAMTS1 ADAMTSL4 ADCY4 ADCY7 ADCY9 ADGRA2 ADGRG1 ADGRG6 ADI1 ADIRF ADM ADORA2B ADSS1 ADTRP AEBP1 AFAP1 AGA AHCYL2 AIF1 AIF1L AIFM3 AJUBA ALB ALDH1A1 ALDH1A3 ALDH1L2 ALDH6A1 ALDH7A1 ALKAL2 ALPK1 ANGPT1 ANGPTL4 ANGPTL7 ANKRD35 ANKRD44 ANKRD9 ANO1 ANO10 ANO6 ANTXR1 ANXA1 ANXA11 ANXA2 ANXA3 ANXA7 ANXA8 AOC3 AOPEP APCDD1 APCDD1L APOBEC3A APOBR APOD APOL3 APOLD1 APP AQP1 ARAP3 AREG ARG1 ARHGAP1 ARHGAP15 ARHGAP17 ARHGAP18 ARHGAP6 ARHGDIB ARHGEF10 ARID5B ARL9 ARMCX3 ARMCX6 ARPC1B ARPC3 ARRB1 ARRDC2 ARSL ASAP2 ASB13 ASB9 ASL ASPA ASPNAT ATF3 ATG16L2 ATOX1 ATP10B ATP13A3 ATP1A2 ATP1B1 ATP2A3 ATP2C2 ATP6V0E1 ATP8B4 AUTS2 AXL B2M B3GNT2 B3GNT5 B4GALT1 B4GALT5 BAG3 BAMBI BASP1 BCAR3 BCAT1 BCL2 BCL3 BCL6 BCO1 BDH2 BDKRB2 BEST1 BHLHE40 BHMT2 BID BIN2 BIRC3 BMP2 BMP4 BMP5 BMP6 BMP7 BOC BST2 BTG3 BTN2A1 BTN2A2 BTN3A1 BTN3A2 BTN3A3 BTNL8 BTNL9 C1QA C1QB C1QTNF5 C1R C1S C1orf54 C4B C6orf89 C8orf34 CA12 CA14 CA4 CA5B CA8 CACNA1D CACNB2 CALCB CALCRL CALD1 CALHM6 CAMP CARD8 CASP1 CASQ2 CAST CAT CAVIN1 CAVIN2 CBR1 CBX8 CCDC102A CCDC116 CCDC136 CCDC68 CCDC80 CCDC88B CCL15 CCL18 CCL23 CCL5 CCM2L CCN1 CCN2 CCN4 CCNO CD109 CD164 CD300A CD302 CD34 CD38 CD3D CD44 CD48 CD52 CD53 CD58 CD69 CD72 CD9 CD93 CD99 CDC42SE2 CDH1 CDH11 CDH19 CDH3 CDHR5 CDK6 CDKN1C CDO1 CEBPB CEBPD CEBPE CENPM CFB CFD CFH CFHR1 CFHR3 CFI CFLAR CGNL1 CH25H CHADL CHEK2 CHI3L1 CHI3L2 CHN1 CHRDL1 CHRNA3 CHST11 CHST14 CHST15 CITED4 CKMT2 CLCN2 CLCN5 CLDN10 CLDN19 CLDN23 CLDN5 CLEC14A CLEC2B CLEC3B CLEC4E CLIC1 CLIC2 CLIC3 CLIC6 CLIP4 CLSTN2 CLTRN CLU CMBL CMIP CMTM3 CMTM6 CMTM7 CMTM8 CMYA5 CNDP1 CNGB3 CNIH3 CNKSR3 CNN1 CNN3 CNTN1 CNTN3 COL13A1 COL15A1 COL16A1 COL18A1 COL1A2 COL20A1 COL21A1 COL3A1 COL4A5 COL6A1 COL6A2 COL8A1 COL8A2 COL9A3 COLEC12 COP1 COPZ2 CP CPAMD8 CPM CPNE2 CPNE8 CPVL CPXM2 CPZ CRACDL CRHR2 CRIP1 CRTAC1 CRYZ CSF1R CSPG4 CSPG5 CST3 CST5 CST7 CTBS CTDSPL CTH CTNNAL1 CTNND1 CTNND2 CTSC CTSD CTSH CTSK CTSZ CXCL1 CXCL12 CXCL14 CXCL2 CXCL8 CXCR4 CYB5A CYFIP1 CYP1B1 CYP26B1 CYP39A1 CYP4B1 CYP4X1 CYSTM1 CYYR1 D2HGDH DACT1 DDHD2 DDIT4L DDR2 DEFA3 DENND10 DENND2D DEPDC7 DEPP1 DEXI DHCR24 DHCR7 DHRSX DIAPH2 DIPK2B DLC1 DLL1 DMKN DNAJC10 DNASE1L3 DOCK1 DOCK6 DPEP2 DRAM1 DUSP16 DUSP6 DZIP1 EBF1 EBF4 ECHDC3 ECM2 ECRG4 EDN1 EDN3 EDNRB EEIG1 EFCC1 EFEMP1 EFNB1 EFR3B EGFL7 EGFR EGR2 EHD2 EIF4EBP2 ELF4 ELFN2 ELK3 ELL2 ELOVL5 EMC10 EMCN EMILIN2 EMP1 EMP2 EMX2 ENC1 ENDOD1 ENPP2 ENPP4 ENPP5 ENTPD1 ENTPD3 ENTREP1 EPB41L4B EPHX1 EPSTI1 ERAP2 ERBB4 ERMN ERRFI1 ETS2 EVA1A EVC EYA1 EZR F2R F3 FADS1 FAM110C FAM114A1 FAM124B FAM13A FAM153A FAM162B FAM221A FAM234A FAP FAT3 FAXDC2 FBLIM1 FBLN1 FBLN5 FBN1 FBXO30 FBXO40 FCGR3A FDFT1 FGD3 FGF2 FGFR1 FGFR2 FGFR3 FHL2 FHOD1 FILIP1 FLI1 FLRT2 FLT1 FLVCR2 FMO3 FMOD FN1 FNBP1 FNDC5 FOCAD FOSL2 FOXC1 FOXF2 FOXL2 FOXN3 FPR1 FREM1 FRMD4A FRZB FSTL1 FTL FUCA1 FUCA2 FUOM FUT1 FUT8 FYB2 FZD10 FZD2 FZD4 FZD7 FZD8 G0S2 GAB1 GAB3 GADD45B GALM GALNT1 GALNT10 GALNT11 GALNT14 GAS1 GAS6 GASK1B GATA5 GATA6 GBE1 GBP1 GBP2 GBP3 GCAT GCH1 GCLC GCNT2 GCSH GDF15 GEM GFPT2 GGT5 GIMAP1 GIMAP2 GIMAP4 GIMAP5 GIMAP7 GIMAP8 GJA1 GLDC GLI1 GLIPR1 GLIPR2 GLIS3 GLRB GMDS GMFG GMPR GNAI1 GNAQ GNB4 GNG11 GNLY GOLM1 GPAM GPER1 GPM6A GPNMB GPR143 GPR183 GPR65 GPRC5B GPRC5C GPX1 GPX7 GRAMD2B GRHL2 GSDMD GSDME GSTA1 GSTP1 GSTT2 GSX2 GUCY1A1 GULP1 GZMB GZMK H1-0 HBA1 HBA2 HBD HBG1 HBZ HDDC2 HES1 HEXB HFE HGD HLA-A HLA-B HLA-C HLA-DMB HLA-DPA1 HLA-DPB1 HLA-DQB1 HLA-DRA HLA-DRB3 HLA-DRB4 HLA-DRB5 HLA-E HLA-F HLA-G HMGCS2 HMGN5 HMOX1 HNMT HOMER3 HPD HPGD HPS1 HSD17B11 HSPA12B HSPB1 HSPB8 HVCN1 HYAL2 ICAM1 ICAM2 ID1 ID2 ID3 IDH2 IDUA IER3 IFI16 IFI30 IFI44 IFI44L IFIT3 IFITM1 IFITM2 IFITM3 IGF2 IGF2R IGFALS IGFBP2 IGFBP3 IGFBP5 IGFBP6 IGFBP7 IKBIP IL13RA2 IL17RB IL17RD IL18R1 IL1R2 IL33R IL6R IMMP2L INPP5D IRAK3 IRS1 IRX3 ISG20 ISYNA1 ITGA6 ITGA8 ITGA9 ITGAV ITGB1 ITGB2 ITGB8 ITIH5 ITM2A ITPKB ITPR1 ITPRIP JAK3 JAML JHY JUN KANK1 KAZALD1 KBTBD12 KCNE3 KCNH5 KCNJ13 KCNJ8 KCNK17 KCNQ1 KCNS3 KCTD4 KIAA0930 KIAA1217 KIF25 KIF7 KIRREL2 KIT KL KLC1 KLF10 KLF2 KLF8 KLF9 KLHL3 KLRD1 KLRF1 KRT18 L3MBTL3 LAMA4 LAMB1 LAMB2 LAMP2 LAP3 LAPTM4A LAPTM5 LARP6 LATS2 LAYN LCAT LCN2 LCP1 LCP2 LDB2 LDLR LEF1 LEPR LEPROT LFNG LGALS1 LGALS3 LGI1 LHFPL2 LHFPL6 LHX2 LHX4 LHX6 LILRB2 LILRB5 LIMCH1 LIMD1 LIPA LIPE LMNA LMO1 LMO2 LMO3 LOXL1 LPAR6 LPL LPP LRAT LRATD2 LRIG3 LRMDA LRP1 LRP8 LRRC1 LRRC2 LRRC32 LRRC75B LRRFIP1 LRRN1 LRRTM2 LSP1 LSR LST1 LTBP1 LTBR LY75 LY96 LYPD1 MAF MAFB MAL MAN1C1 MAN2A1 MAN2B2 MAP2K3 MAP3K20 MAP3K5 MAP3K8 MAP4K4 MARCKS MARVELD1 MBP MCAM ME3 MED21 MET MFAP4 MGLL MGP MGST1 MGST2 MICA MICALL2 MIS18BP1 MITF MKX MLANA MLKL MLPH MPST MPZL2 MRC2 MROH7 MRPL16 MS4A14 MS4A4A MS4A6A MSN MSRA MT1A MT1B MT1G MT1H MT1M MT1X MT2A MTHFD2 MTSS1 MXRA8 MYADM MYB MYH11 MYH9 MYL9 MYLIP MYO10 MYO1E MYO5C MYOC MYOF MYOT MYRIP N4BP2L1 NAGLU NAIP NAMPT NAV3 NCAM2 NCF2 NDC80 NECAB1 NECTIN3 NEDD4L NEDD9 NEFH NEFL NEFM NET1 NETO2 NEUROG2 NFATC1 NFE2 NFIA NFIB NFIC NFKBIA NHERF1 NHSL3 NIBAN1 NID2 NINJ1 NKG7 NME4 NMI NNMT NOD1 NOL6 NOSTRIN NOTCH1 NOTCH2 NOTCH4 NOVA1 NPC2 NPR3 NR2E1 NR2F2 NR4A3 NRAS NRBP2 NRP1 NRP2 NSUN7 NT5DC2 NTN4 NTRK2 NUAK2 NUDT18 OBSL1 OCA2 OCLN OGN OMD OMG OPCML OPHN1 OPLAH OR1E1 OR51E2 OSBPL10 OSBPL3 OSTM1 OTULINL P2RY14 P2RY8 P3H2 PAG1 PALLD PALM2AKAP2 PAPSS2 PARM1 PARVA PAWR PAX3 PBX4 PBXIP1 PC PCDH18 PCDHB5 PCOLCE2 PCP4 PDE1C PDE4B PDGFA PDGFC PDGFRA PDGFRL PDK4 PDPN PDZRN3 PECAM1 PECR PGA5 PGAP4 PGM5 PHACTR2 PHF10 PHGDH PHLDA1 PHLDB2 PHLPP1 PIEZO1 PIEZO2 PIM1 PIM3 PIP4P2 PIP5K1B PIR PITPNA PITX1 PITX2 PKD1L2 PKHD1L1 PKNOX2 PLA1A PLA2G4A PLA2G7 PLAAT3 PLAC9 PLAT PLCB4 PLCD1 PLCE1 PLCL1 PLCXD3 PLD5 PLEK2 PLEKHA4 PLEKHA8 PLEKHG2 PLEKHG3 PLEKHH2 PLEKHO2 PLIN2 PLK2 PLK3 PLP1 PLPP1 PLPP5 PLS3 PLSCR1 PLTP PLVAP PLXNA2 PLXND1 PMEL PMEPA1 PML PMP22 PNPLA3 PODNL1 PON2 PON3 POPDC3 PPFIBP2 PPP1R12B PPP1R14A PRCP PRDM16 PREX1 PRKCB PRKCH PRKCQ PRKX PROCR PROK2 PROSER2 PRPS2 PRRX2 PRSS23 PRX PRXL2A PSAT1 PSMB7 PSMB8 PTGER2 PTGS2 PTP4A1 PTPN3 PTPN6 PTPRB PTPRC PTPRE PTPRG PTPRK PTPRM PTPRN2 PTPRS PTPRZ1 PTTG1IP PTX3 PXDN PYGM PYHIN1 PZP QKI QRFPR QSOX1 QTMAN RAB13 RAB27A RAB31 RAB32 RADX RAMP2 RAPGEF3 RAPGEF5 RAPH1 RARRES1 RARRES2 RASGRP2 RASGRP3 RASIP1 RASSF5 RBM46 RBM47 RBMS1 RBMS3 RBP1 RBP4 RBPMS RBPMS2 RCAN1 RCAN2 RCBTB2 RCN1 RDH10 RDH11 RDH5 REC8 RECK REEP3 REPS2 RERGL RFLNB RGCC RGL1 RGL3 RGN RGR RGS10 RGS13 RGS16 RGS2 RGS5 RHBDF2 RHOBTB3 RHOD RHOU RIC1 RIGI RILPL2 RIMS3 RIN3 RIPOR2 RLBP1 RMDN2 RNASE1 RNASE4 RND3 RNF135 RNF144B RNF152 RNF20 RNLS ROBO1 ROBO2 ROPN1 ROPN1B RORC RPE65 RRBP1 RSAD2 RSPO2 RSPO3 RTP4 RUNX2 RUNX3 RWDD3 RYR1 RYR3 S100A11 S100A6 S100A8 S100A9 S100B S100P SAA1 SAA2 SAMD9L SAMSN1 SASH1 SAT1 SCAMP3 SCD SCG5 SDCBP SDK1 SDK2 SELENBP1 SELENOM SELENOP SELP SEMA3B SEMA3C SEMA3G SERF2 SERPINA3 SERPINF1 SERPING1 SERPINH1 SERTAD1 SESN3 SFRP1 SFRP4 SFRP5 SGK1 SGK3 SGMS1 SH3BGRL SH3KBP1 SH3PXD2A SH3RF1 SH3TC1 SHANK2 SHANK3 SHC1 SHC4 SHE SHISA3 SHMT1 SHROOM1 SIAE SIPA1L3 SLC12A4 SLC13A3 SLC14A1 SLC14A2 SLC16A10 SLC16A12 SLC16A14 SLC16A3 SLC16A5 SLC16A8 SLC16A9 SLC17A6 SLC19A1 SLC19A2 SLC20A2 SLC22A8 SLC26A4 SLC26A7 SLC27A2 SLC2A1 SLC2A12 SLC2A13 SLC30A1 SLC35G2 SLC39A12 SLC39A8 SLC44A3 SLC4A2 SLC66A3 SLC6A12 SLC6A13 SLC6A20 SLC7A10 SLC7A8 SLC9A9 SLCO1A2 SLCO1B3 SLCO1C1 SLCO2A1 SLCO2B1 SLCO3A1 SLFN11 SLIT3 SMAD3 SMC6 SMCO4 SMIM3 SMO SMOC2 SMOX SMPDL3A SNAI1 SNCA SNED1 SNTB1 SNX12 SNX9 SOAT1 SOBP SOCS2 SOD3 SORBS3 SORCS2 SOST SOSTDC1 SOX13 SOX9 SPAG9 SPARCL1 SPATA13 SPATA20 SPATA9 SPHK1 SPINT2 SPMIP4 SPOCD1 SPOCK1 SPON2 SPRY4 SPTLC3 SQLE SQOR SRGN SRPX SSH1 SSH2 SSPN ST3GAL6 ST6GAL1 STARD13 STARD8 STEAP4 STK10 STK26 STOM STOX1 STRA6 STRIP2 STXBP2 SULF1 SULF2 SULT1A2 SULT1B1 SULT1C2 SUSD5 SWAP70 SYNGR2 SYNM SYNPO SYNPO2 SYT17 SYTL3 SYTL5 TACC2 TAGLN TAMALIN TBC1D1 TBC1D10C TBC1D8B TBX1 TC2N TCF7 TCF7L1 TCIM TDRD9 TEK TEX2 TFEC TGFA TGFB1 TGFBI TGFBR3 TGIF1 TGM2 THBD THPO TIE1 TIFA TIMP1 TIMP2 TIMP3 TLCD4 TLE2 TLNRD1 TLR2 TM4SF18 TMC6 TMC8 TMEM100 TMEM123 TMEM139 TMEM154 TMEM176A TMEM176B TMEM184B TMEM200B TMEM204 TMEM268 TMEM47 TMEM51 TMEM59 TMEM64 TMEM98 TMOD1 TMSB10 TMSB4X TMT1A TMTC1 TNFAIP2 TNFAIP8 TNFRSF10B TNFRSF14 TNFRSF25 TNFSF10 TNFSF12 TNRC18 TNS2 TNS3 TOP1MT TOR4A TP53I3 TPD52L1 TPM1 TPM2 TPP1 TPSAB1 TPST2 TRAF3IP2 TRAF3IP3 TRAF5 TRERF1 TREX1 TRIB1 TRIM22 TRIM38 TRIM6 TRIOBP TRIP6 TRPM3 TRPV4 TSHZ3 TSKU TSPAN11 TSPAN12 TSPAN4 TSPAN6 TSPAN8 TSPAN9 TST TTC7A TTLL4 TXNDC17 TXNDC5 TXNIP TYMP TYR TYROBP TYRP1 UACA UAP1L1 UHMK1 USP53 UTRN VAMP5 VASN VCAM1 VEGFC VENTX VILL VMO1 VSNL1 VWA1 VWF WBP1L WDR81 WDR86 WFDC1 WIPI1 WWTR1 XCL1 ZCCHC24 ZEB2 ZFP36 ZFP36L2 ZMIZ1 ZNF217 ZNF467 ZNF503 ZNF618 ZNF704 ZNF724 ZSWIM6 ZYX
Column: pone.0009341.s002.xls-Sheet1-Primary_Sequence_Name
Caption: than in the photoreceptors (RPE>phot) on average over three arrays (see Table 1 and **Text S2**)  All genes with higher expression in the RPE than the photoreceptors. List of all genes with expression levels 2.5 fold higher in RPE than in photoreceptors (average).(0.18 MB XLS)  Click here for additional data file

Paper: PMC2866542
